Paper: PMC8962378
Gene lists read by software from the paper's tables and supplementary files (Rummagene). Names were converted to human gene symbols, whatever the organism studied; row order is not kept.

Column: Table1.xlsx-Sheet1-Unnamed_1
Caption: Click here for additional data file
Genes (19): ARID1A, ATRX, BRAF, CDKN2A, CDKN2B, EGFR, IDH1, KIT, KMT2C, KRAS, LRP1B, MYC, NF1, NOTCH1, PIK3CA, PTEN, RB1, TERT, TP53
